Paper: PMC7648691
Source: Rummagene, which extracts columns of genes from supplementary tables. Genes are given as human symbols even where the study used another organism, and not in the table's order.

Column: ECAM2020-6754761.nxml--Name
Caption: 2.1 for molecular docking verification. The results of the molecular docking are shown in **Table 4**  The docking information of 10 targets with the corresponding compounds (AC: active component; HG: hub gene; and TG: total score)AKT1VEGFAIL-6PPARGCCL2NOS3SERPINE1CRPICAM1SLC2A4
Genes (68): ADRB1, INSR, CHRM4, CRP, CHRM3, HTR3A, CYP3A4, NR1I3, HMOX1, CYP1B1, KCNH2, BAX, NR1I2, VCAM1, GSTM1, ALOX5, F7, MMP1, ADRA2C, CYP1A1, PTGS2, MAOB, AHR, GRIA2, AR, SLC6A3, SLC2A4, JUN, PRSS1, AHSA1, SCN5A, AKR1B1, ADRA1D, CHRM2, ADRB2, IGF2, PGR, GSTM2, GSTP1, PTGS1, NCOA1, NCOA2, ADRA1B, NOS3, SERPINE1, PPARG, MAPK14, RXRA, TNFSF15, CHRM1, CYP1A2, ACHE, SLC6A2, PSMD3, CHEK1, ADRA1A, RELA, IL6, GSK3B, DIO1, ESR1, CCNA2, GABRA1, NCF1, STAT1, SLC6A4, NOS2, ESR2

Column: ECAM2020-6754761.nxml--TS_AC_HG
Genes (10): AKT1, PPARG, VEGFA, SERPINE1, NOS3, CRP, SLC2A4, ICAM1, IL6, CCL2
